Paper: PMC10362279
Source: Rummagene, which extracts columns of genes from supplementary tables. Genes are given as human symbols even where the study used another organism, and not in the table's order.

Column: BLOODA_ADV-2022-007735-mmc1.pdf-0-Antibody
Caption: Supplemental Tables and Figures
Genes (14): KLRD1 NCAM1 NCR3 KLRC1 CD14 KLRC2 CD33 KIT FUT4 CD34 IL7R B3GAT1 ENPP3 CD69

Column: BLOODA_ADV-2022-007735-mmc1.pdf-1-Antibody
Caption: Supplemental Tables and Figures
Genes (15): TNF CD40LG IL7R LAMP1 CD14 IL2 TBX21 B3GAT1 CX3CR1 CD8A TIGIT CCR7 CD4 FAS CD27
